Paper: PMC6414750
Gene lists read by software from the paper's tables and supplementary files (Rummagene). Names were converted to human gene symbols, whatever the organism studied; row order is not kept.

Column: main.nxml--m
Caption: mRNA export and m6A appear in more recent literature and is briefly summarised in **Table 1**  Interactions between the mRNA export machinery and components of the m6A pathwayMETTL3WTAPKIAA1429ZC3H13RBM15YTHDC1ALKBH5
Genes (7): VIRMA, YTHDC1, ZC3H13, RBM15, WTAP, METTL3, ALKBH5
